Paper: PMC13808535
Source: Rummagene, which extracts columns of genes from supplementary tables. Genes are given as human symbols even where the study used another organism, and not in the table's order.

Column: v1.xml-Table_1-Gene
Genes (9): FSTL5 VPS50 ACE CDK6 ARHGAP26 COL12A1 CNTN3 HEPACAM2 COL1A2
